Paper: PMC4724126 (part 1 of 2)
Source: Rummagene, which extracts columns of genes from supplementary tables. Genes are given as human symbols even where the study used another organism, and not in the table's order.

Column: 12864_2016_2393_MOESM3_ESM.xlsx-All_in_vivo_vs_serum-Gene_symbol
Genes (1964): A2M, AAMDC, AASS, AATF, ABCA1, ABCB1, ABCB6, ABCB8, ABCD3, ABCF1, ABCF2, ABHD12, ABLIM1, ABRAXAS2, ABTB1, ACAA1, ACAD9, ACADM, ACADS, ACBD5, ACBD6, ACLY, ACO2, ACP5, ACSL1, ACSL3, ACSL6, ACSS1, ACTG1, ACTR2, ACTR3, ACTR6, ACTRT3, ADCK5, ADD3, ADGRG6, ADGRL2, ADIPOR2, ADSL, AFAP1L2, AFG2A, AGA, AGFG2, AGL, AGO2, AGTRAP, AHCTF1, AHCYL2, AHI1, AHNAK, AIF1L, AIFM1, AIFM2, AK2, AKIRIN1, AKIRIN2, AKR1B1, AKTIP, ALAS1, ALDH18A1, ALDH2, ALDH3A2, ALDH4A1, ALDH5A1, ALDH6A1, ALDOA, ALDOC, ALG5, ALG8, ALKBH1, ALS2, AMIGO2, AMPD2, ANAPC11, ANKMY2, ANKRD11, ANKRD46, ANP32E, ANXA1, ANXA11, ANXA2, ANXA3, ANXA4, ANXA6, ANXA7, ANXA8, AP1B1, AP1G2, AP1M2, AP1S1, AP1S3, AP2A2, AP2M1, AP2S1, AP3S2, AP4E1, AP5Z1, APBB3, APEH, APLP2, APOM, AQP3, ARAP2, ARF4, ARF5, ARGFX, ARHGAP15, ARHGAP18, ARHGAP5, ARHGDIA, ARL14EP, ARL4D, ARL5A, ARMH4, ARPC3, ARRB1, ARRB2, ARRDC1, ARRDC2, ARRDC3, ARSA, ASAH1, ASAP1, ASB8, ASF1A, ASF1B, ASH1L, ASH2L, ASRGL1, ASZ1, ATAD1, ATF6, ATF7IP, ATF7IP2, ATG101, ATG13, ATG14, ATL2, ATP11C, ATP1B3, ATP2A2, ATP2B1, ATP2C1, ATP5F1B, ATP5IF1, ATP5MC2, ATP5MC3, ATP5PB, ATP6V0A1, ATP6V0A4, ATP6V0B, ATP6V1B1, ATP6V1D, ATP6V1H, ATP9B, ATXN3, AURKA, AVIL, B2M, B3GNT2, B4GALT3, B4GALT4, BABAM2, BAD, BAG2, BAK1, BANP, BAZ1A, BBS12, BCAT1, BCKDHA, BCKDHB, BDP1, BET1L, BFAR, BLMH, BLTP3B, BLVRA, BMI1, BMP4, BNIP3, BNIP3L, BORCS5, BPGM, BRCC3, BRD2, BRF2, BRIX1, BRWD1, BRWD3, BSG, BTBD10, BTG3, BTK, BUD23, BUD31, BZW1, C18orf21, C1QBP, C1orf74, C2orf76, CACHD1, CADM1, CALCOCO1, CALD1, CALU, CAMK2D, CAMK2G, CAP1, CAPG, CAPN1, CAPN5, CAPNS1, CAPZA2, CAPZB, CARF, CARNS1, CASC3, CAST, CBLC, CBR3, CBR4, CBX5, CCDC124, CCDC152, CCDC18, CCDC34, CCDC59, CCDC66, CCDC68, CCDC88A, CCN2, CCNA1, CCNA2, CCNB1, CCND2, CCNG1, CCNK, CCSER1, CCT8, CD151, CD320, CD38, CD40, CD46, CD59, CD63, CD9, CDAN1, CDC14A, CDC25A, CDC26, CDC27, CDC37L1, CDC42EP1, CDC42EP3, CDC42EP4, CDC42SE1, CDC45, CDC50A, CDC5L, CDC6, CDCA7, CDCP1, CDIP1, CDK10, CDK2, CDK2AP2, CDK5RAP2, CDKN3, CDPF1, CELF1, CENATAC, CENPE, CENPL, CENPQ, CEP85, CEP89, CERS2, CETN2, CFDP1, CFL1, CGRRF1, CHCHD7, CHD4, CHEK1, CHKB, CHMP2A, CHMP3, CIAO2B, CIAPIN1, CIRBP, CITED2, CKAP2, CKB, CKS2, CLDN10, CLDN4, CLDN6, CLDN7, CLGN, CLIC1, CLIC4, CLIP1, CLN6, CLNS1A, CLPX, CLSPN, CLYBL, CMBL, CMTM4, CMTM7, CNDP2, CNIH1, CNIH4, CNN2, CNOT11, CNOT4, CNOT9, CNTNAP1, COA8, COASY, COBLL1, COG1, COG3, COMMD1, COMMD10, COMMD7, COPG1, COPS8, COPZ1, COQ6, COQ7, CORO1C, CORO2A, COTL1, COX20, CPEB4, CPNE3, CPNE8, CPT2, CRCP, CRIP1, CRIPT, CRTAP, CRYL1, CRYM, CRYZ, CRYZL1, CSF1R, CSKMT, CSNK1D, CSNK1G1, CSNK2A2, CSTF2, CSTF3, CT55, CTNNA1, CTNNB1, CTNNBL1, CTNND1, CTNS, CTPS1, CTSA, CTSC, CTSH, CTSL, CTSZ, CUEDC2, CUL2, CUL4B, CWC15, CXCL6, CXXC5, CYB561A3, CYB561D2, CYB5R3, CYFIP1, CYP2S1, CYRIB, CYSTM1, DAB2, DAD1, DAG1, DALRD3, DAPK1, DAPP1, DARS1, DBN1, DBNL, DCAF12, DCAF13, DCAF4, DCP2, DCTN1, DCTPP1, DCUN1D5, DDA1, DDB1, DDB2, DDIAS, DDIT4, DDX1, DDX10, DDX17, DDX21, DDX24, DDX39A, DDX46, DDX47, DDX49, DDX52, DDX6, DEDD2, DEGS2, DEK, DELE1, DENND1C, DENND5B, DENR, DEPDC7, DHDDS, DHRS11, DHRS3, DHX16, DHX29, DHX57, DHX8, DIP2B, DIS3L, DLX4, DNAJA1, DNAJB11, DNAJB6, DNAJC2, DNAJC21, DNAJC25, DNAJC6, DNAJC7, DNAJC8, DNAJC9, DNAL1, DNM2, DNMT1, DNMT3A, DNMT3B, DNPEP, DNPH1, DNTTIP2, DOCK1, DOHH, DPEP1, DPH3, DPM2, DPP3, DPPA2, DPY30, DRAM2, DRC2, DRC9, DRG1, DRG2, DSN1, DSP, DSTN, DTD1, DTX3L, DTYMK, DUOXA2, DUSP1, DUSP14, DUSP6, DUT, DYNC1H1, DYNC1LI1, DYNC2LI1, DYNLT2B, DYNLT3, EAF2, EAPP, EBNA1BP2, ECHDC1, ECHS1, ECT2, EDEM1, EED, EEF1AKMT1, EEF1E1, EEF2KMT, EFR3A, EGFL8, EIF1AD, EIF1AX, EIF1B, EIF2B2, EIF2S1, EIF3C, EIF3I, EIF3J, EIF3K, EIF3L, EIF4A1, EIF4A2, EIF4A3, EIF4B, EIF4E2, EIF4G1, EIF5A, EIF5B, EIF6, ELAC2, ELL2, ELMO3, ELOC, ELOVL1, ELOVL5, ELP1, ELP5, EMC6, EML2, ENDOD1, ENOPH1, ENOSF1, ENPP4, ENY2, EP300, EPCAM, EPG5, EPHX2, EPS15, EPS15L1, ERAP1, ERBB3, ERCC8, ERGIC2, ERGIC3, ERH, ERI1, ERI3, ERP29, ESD, ESPL1, ESRP1, ESRP2, ETFA, ETFDH, ETHE1, ETNPPL, EVL, EXO5, EXOSC2, EXOSC7, EXOSC9, EZH1, EZH2, EZR, F2RL1, FAAP24, FABP3, FABP5, FADS3, FAM117B, FAM120B, FAM151A, FAM162A, FAM204A, FAM234A, FAM234B, FAM32A, FAM3A, FAM89A, FAM91A1, FANCC, FANCI, FANCM, FARS2, FASN, FASTKD2, FAT1, FBH1, FBLIM1, FBLN2, FBXL3, FBXO11, FBXO3, FBXO5, FBXO6, FCHSD2, FDFT1, FECH, FERMT2, FETUB, FGD4, FH, FILIP1, FKBP15, FKBP1B, FKBP3, FLAD1, FLNA, FLRT3, FLT1, FLT3, FMNL3, FMR1NB, FN1, FNBP1, FNTB, FOXR1, FOXRED2, FPGT, FUS, FXR1, FYB1, FZD3, FZD6, G6PC3, GAB1, GABARAPL1, GABPA, GALK1, GALM, GALNT11, GALNT2, GALNT3, GALNT7, GARNL3, GARRE1, GART, GATA2, GATA3, GATB, GCA, GCAT, GCHFR, GCNT1, GDPD5, GEMIN5, GET1, GFPT2, GGA1, GGA3, GGPS1, GINS2, GINS3, GJA1, GJB3, GK, GLDC, GLMP, GLO1, GLRX, GM2A, GMPS, GNB2, GNB4, GNG10, GNPDA1, GOLGA4, GOLM2, GOLPH3, GOSR1, GOT1, GOT2, GPAA1, GPATCH11, GPATCH3, GPATCH4, GPATCH8, GPBP1, GPCPD1, GPLD1, GPS1, GPS2, GPX2, GRAMD1C, GRHL1, GRK2, GRPEL1, GRWD1, GSKIP, GSPT1, GSTM3, GTF2B, GTF2F2, GTF2H1, GTF2I, GTF3C1, GTPBP8, GTSF1, GUK1, GXYLT2, H1-0, H1-2, H1-3, H2AZ1, H2AZ2, H2BC11, H6PD, HACD2, HADHA, HAL, HARS2, HAUS3, HAUS6, HBP1, HCCS, HCFC1, HDAC1, HDAC2, HDAC8, HDHD2, HELLS, HENMT1, HERC5, HEY1, HGS, HHIP, HINT2, HINT3, HIP1, HK1, HKDC1, HLCS, HMGB1, HMGN3, HNRNPA1, HNRNPAB, HNRNPC, HNRNPH1, HOOK1, HOOK2, HPCAL1, HPRT1, HPS4, HSD17B11, HSD17B12, HSD17B8, HSP90AB1, HUWE1, HYKK, HYLS1, IARS2, ID2, IDH2, IDH3A, IDH3G, IER3, IFI35, IFITM3, IFNGR1, IFT20, IFT22, IGF2BP3, IGSF5, IGSF9, IL13RA1, IL18, IL2RB, IL2RG, IL6R, IL6ST, ILF2, ILF3, ILK, IMP3, IMPACT, IMPDH1, IMPDH2, INO80E, INSIG2, INTS10, INTU, IQCB1, IQGAP1, IQGAP2, IRF1, IRF6, ISYNA1, ITGAE, ITGB1, ITPA, ITPKC, ITPRID2, ITSN1, IWS1, JAK1, JCAD, JMJD1C, JMJD6, JMY, JUP, KANSL1, KANSL2, KANSL3, KAT6B, KBTBD6, KCNU1, KCTD1, KCTD11, KCTD20, KCTD9, KDM1A, KDM2B, KDM3A, KDM3B, KDM5A, KDM5B, KIAA0586, KIAA1143, KIF18B, KIF22, KIF2C, KIN, KIT, KITLG, KLC4, KLF11, KLF6, KLHL2, KLHL24, KLHL28, KLHL8, KLK5, KLK6, KLK7, KLRC1, KMT5A, KPNA6, KRT18, KRT19, KRT7, KRT8, KRTCAP3, KXD1, KYAT1, L3MBTL3, LACTB, LAMA5, LAMP2, LAMTOR4, LANCL1, LAPTM4A, LARP1B, LARP7, LATS2, LBR, LCLAT1, LDHB, LENG1, LEPROT, LGALS1, LGALS4, LGALS8, LGMN, LIMA1, LIN52, LIX1, LMAN2, LMBRD1, LMO4, LNPK, LONP2, LOXL2, LPP, LRBA, LRP10, LRP2, LRPAP1, LRRC42, LRRC8E, LSM1, LSM12, LSM3, LSM7, LTO1, LUC7L3, LY6E, LYAR, LYN, LYSMD1, LZTFL1, M6PR, MAB21L3, MAEL, MAF1, MAGEF1, MAGOH, MAK16, MAN2A2, MANBA, MAPRE2, MARCHF6, MARF1, MARK3, MARS2, MARVELD2, MAST2, MAX, MBIP, MCCC1, MCCC2, MCEE, MCL1, MCM5, MCM7, MCOLN2, MCRIP1, MCTS1, MDH1, MDM2, MECR, MED12L, MED21, MED31, MED6, MED9, MEPCE, MEST, METAP2, METTL13, METTL16, METTL18, METTL25B, MFAP1, MFGE8, MFN2, MFSD2A, MGAT1, MIA3, MICAL1, MICOS13, MICU2, MID1, MIER1, MINDY1, MINK1, MIS12, MIS18BP1, MIX23, MKRN1, MLH1, MLH3, MLLT3, MLX, MMUT, MNMIP1, MORC2, MOSPD1, MOV10, MPC1, MPC2, MPHOSPH10, MPHOSPH6, MPST, MPV17, MPZL1, MPZL2, MRFAP1, MRGPRX2, MRM2, MRPL1, MRPL15, MRPL16, MRPL18, MRPL19, MRPL27, MRPL30, MRPL44, MRPL51, MRPS18C, MRPS31, MRPS7, MRTO4, MSL3, MSMO1, MSTO1, MT-CO1, MT-CO2, MT-ND1, MTA3, MTCH2, MTF1, MTF2, MTHFR, MTMR11, MTMR12, MTMR4, MTR, MTRFR, MTSS1, MUTYH, MVP, MYADM, MYH9, MYL12B, MYL6, MYL6B, MYLK, MYO18A, MYO19, MYO1B, MYO1E, MYO6, MYOF, N4BP2, NAA25, NAALAD2, NABP1, NACA, NACC1, NADSYN1, NAE1, NAMPT, NANP, NANS, NASP, NAT10, NBAS, NCAPG2, NCBP2, NCLN, NDC80, NDE1, NDFIP1, NDFIP2, NDRG1, NDRG3, NDUFAF2, NDUFAF3, NDUFB10, NDUFS1, NDUFS2, NDUFS3, NDUFS6, NDUFV1, NDUFV2, NECTIN2, NEDD4L, NEDD8, NEFL, NEK7, NELFCD, NEMF, NFAT5, NFE2, NFKBIB, NFYA, NGDN, NHEJ1, NHERF1, NHP2, NINJ1, NIPA2, NIPAL3, NIPSNAP1, NKAPL, NME1, NME2, NME3, NME6, NMNAT1, NMRAL1, NOB1, NOCT, NOL10, NOL11, NOL6, NOL8, NOLC1, NOP10, NOP53, NOP56, NPAT, NPC1, NPLOC4, NPM1, NPRL2, NR1H2, NR2C1, NR5A2, NRAS, NRBF2, NREP, NRM, NSA2, NSDHL, NTMT1, NUCKS1, NUDCD2, NUDT14, NUDT21, NUFIP1, NUP133, NUP214, NUP50, NUP88, NXF1, NXPE3, OAT, OAZ1, OCLN, OGFOD1, OGG1, OMA1, OOEP, OPLAH, ORC6, ORMDL2, OS9, OSBPL1A, OSBPL2, OSTC, OTUD5, P2RX4, PAAF1, PABPC4, PABPN1, PAF1, PAFAH1B1, PAFAH2, PAICS, PAK1IP1, PANK3, PANK4, PAPOLG, PAPSS1, PARK7, PARN, PATJ, PBDC1, PCBP2, PCCB, PCDH10, PCF11, PCGF1, PCMT1, PCMTD1, PCNP, PCP4L1, PCYT2, PDCD11, PDCD6IP, PDE8B, PDGFRA, PDHX, PDIA4, PDLIM1, PDLIM7, PDRG1, PDS5B, PDXDC1, PECAM1, PECR, PELI1, PERP, PEX11B, PEX11G, PEX3, PEX7, PFDN6, PFKL, PGAP2, PGAP3, PGAP6, PGM1, PGM3, PGRMC1, PGRMC2, PHETA2, PHF12, PHF5A, PHF6, PHKB, PHLDB2, PI4KA, PI4KB, PICALM, PIGK, PIGN, PIGO, PIGU, PIGV, PIGX, PIGZ, PIK3C3, PIN1, PITX2, PJA2, PKIA, PKMYT1, PLA2G15, PLAU, PLCB3, PLD2, PLD3, PLEC, PLEKHA1, PLEKHB2, PLEKHF2, PLEKHG4, PLIN2, PLIN3, PLK1, PLK2, PLK3, PLK4, PLLP, PLPBP, PLPP5, PLS1, PLS3, PMP22, PMPCA, PMPCB, PNO1, PNP, PNPLA6, PNPT1, PNRC1, POFUT3, POGLUT2, POLB, POLDIP3, POLE4, POLR1C, POLR1G, POLR2A, POLR2B, POLR2C, POLR2E, POLR2F, POLR2G, POLR2J, POLR2K, POLR3D, POLR3G, POLR3K, POMGNT1, PON2, PPA1, PPARGC1A, PPAT, PPCDC, PPIG, PPIH, PPM1G, PPP1CA, PPP1CB, PPP1CC, PPP1R12A, PPP1R14A, PPP2CB, PPP2R3C, PPP4C, PPP4R1, PPP5C, PPP6C, PPT1, PRCP, PRDM2, PRDX2, PRDX3, PRDX6, PRELID3B, PREPL, PRICKLE1, PRIM2, PRIMPOL, PRKAB1, PRKCG, PRKCZ, PRKRIP1, PRMT1, PROS1, PRPF19, PRPF31, PRPF4, PRPF40A, PRPS1, PRPSAP2, PRR13, PRRG4, PRSS23, PRSS8, PRUNE2, PRXL2C, PSAP, PSEN1, PSKH1, PSMA3, PSMA6, PSMB2, PSMB6, PSMC2, PSMC5, PSMD1, PSMD12, PSMD14, PSMD6, PSMD7, PSMD9, PSME2, PSME4, PSPC1, PSRC1, PTDSS1, PTER, PTGES, PTGFRN, PTGR1, PTGS2, PTP4A1, PTPMT1, PTPN1, PTPN11, PTPN18, PTPN3, PTPN4, PTPRA, PTPRK, PTRH2, PTTG1, PTTG1IP, PUDP, PUM3, PUS10, PWWP2A, PYCR2, QPCT, QSER1, R3HCC1L, R3HDM1, RAB10, RAB11B, RAB15, RAB25, RAB27A, RAB34, RABAC1, RABGEF1, RAD1, RAD18, RAD23B, RAD50, RAD54L, RAI14, RALB, RANGRF, RAP1A, RARB, RASA1, RASEF, RASSF2, RBBP6, RBBP7, RBM10, RBM14, RBM17, RBM25, RBM28, RBM34, RBM4, RBM42, RBM44, RBMX2, RCAN3, RCC1L, RCE1, RCN2, RDH12, REEP3, REV3L, REX1BD, REXO2, RFC1, RFC3, RFX7, RHBDD2, RHEB, RHEBL1, RIDA, RIMKLB, RINT1, RIOK1, RIOK2, RIOK3, RIOX2, RMND5A, RMND5B, RNF115, RNF128, RNF135, RNF145, RNF181, RNF212B, RNF213, RNF216, RNF25, RNF26, RNF8, RNFT1, RNH1, RNPC3, RP9, RPA1, RPE, RPF2, RPL26, RPL26L1, RPP30, RPP38, RPRD1A, RPS20, RPS4Y1, RPS6KB2, RPS9, RPSA, RPUSD3, RRAD, RRAS, RRP1, RRP15, RRP1B, RRP8, RRP9, RSF1, RSL1D1, RSL24D1, RSRC2, RSRP1, RSU1, RTEL1, RTN3, RTN4, RUFY3, RUMY1, RUSF1, RUVBL2, S100A14, S100A16, S100A2, S100A5, SACM1L, SAFB2, SAMHD1, SAMM50, SAP18, SAR1A, SAR1B, SARAF, SARNP, SART1, SAT1, SBF2, SBNO1, SCAMP2, SCAMP3, SCAND1, SCAPER, SCD, SCEL, SCGN, SCIN, SCNM1, SCP2, SCPEP1, SCYL2, SDAD1, SDC4, SDE2, SDHA, SDHD, SDR9C7, SDS, SEC11A, SEC61A1, SEC61B, SEL1L, SEL1L3, SELENOI, SELENOK, SELL, SEMA4B, SENP5, SERAC1, SERF1A, SERGEF, SERPINA5, SERPINB5, SET, SETDB2, SF3A3, SF3B5, SF3B6, SFN, SFPQ, SFT2D1, SGK1, SGMS1, SH3BGRL, SH3BP4, SH3GL1, SH3YL1, SHBG, SHISA5, SHKBP1, SHMT2, SHPK, SHQ1, SHTN1, SIAH1, SIGIRR, SIKE1, SINHCAF, SIRAL1, SIRAL2, SIRT3, SKIC8, SKP1, SLC17A5, SLC19A2, SLC19A3, SLC1A1, SLC1A5, SLC23A2, SLC25A13, SLC25A14, SLC25A15, SLC25A20, SLC25A35, SLC25A6, SLC26A11, SLC26A6, SLC28A2, SLC28A3, SLC29A1, SLC31A2, SLC33A1, SLC34A2, SLC35A2, SLC35A3, SLC35B4, SLC35F5, SLC35G1, SLC37A3, SLC38A2, SLC38A7, SLC38A9, SLC39A14, SLC39A6, SLC44A2, SLC4A2, SLC5A11, SLC5A6, SLC66A1, SLC66A3, SLC6A20, SLC71A1, SLC71A2, SLC7A4, SLC7A6, SLC7A6OS, SLC7A7, SLC7A8, SLC9D1, SLCO2B1, SLMAP, SMAD2, SMAD7, SMAP2, SMARCA5, SMG1, SMG6, SMIM12, SMNDC1, SMPD1, SMPDL3A, SMS, SMYD5, SNAP23, SNAP47, SNAPIN, SND1, SNRNP25, SNRNP70, SNRPB, SNRPB2, SNRPC, SNRPD1, SNRPD2, SNRPD3, SNRPF, SNRPG, SNU13, SNX17, SNX3, SNX4, SNX6, SNX8, SNX9, SOD1, SOD2, SORD, SOX2, SPAG5, SPAG7, SPART, SPC24, SPCS3, SPDL1, SPDYC, SPIC, SPIDR, SPIN1, SPINT1, SPINT2, SPMIP4, SPOPL, SPRTN, SPRYD7, SPSB3, SPTBN1, SRD5A3, SREBF1, SREK1IP1, SRFBP1, SRGAP1, SRP14, SRP19, SRPX, SRSF4, SRSF5, SRSF6, SSB, ST13, ST14, ST6GAL1, ST6GALNAC2, STAC3, STARD3NL, STAT3, STAT5B, STEAP3, STEEP1, STIM1, STIMATE, STK38, STN1, STOM, STRN3, STX12, STX18, STX7, STX8, STXBP1, STXBP2, SUB1, SUCLA2, SUCLG1, SUCLG2, SUCO, SUGT1, SUMF1, SUOX, SUPT20H, SUPT4H1, SUSD2, SUZ12, SYCP2, SYCP3, SYNE1, SYNGR1, SYNJ2BP, SYPL1, TACC3, TACSTD2, TADA1, TADA3, TAF13, TAF1B, TAF3, TAGLN2, TALDO1, TAMM41, TAOK3, TATDN3, TBC1D14, TBC1D4, TBPL1, TCAF2, TCEAL8, TCF19, TDG, TDRD1, TEAD3, TEN1, TENT2, TERF2, TERF2IP, TEX12, TFB2M, TFDP2, TFRC, TGFBI, THG1L, TIAM1, TIGD2, TIMM10B, TIMM17A, TIMM22, TIMM23, TIPARP, TIPRL, TJP3, TKT, TKTL1, TKTL2, TLE3, TLN2, TM4SF1, TM9SF2, TMCO1, TMED10, TMED4, TMEM106C, TMEM108, TMEM138, TMEM144, TMEM14C, TMEM160, TMEM165, TMEM185B, TMEM256, TMEM37, TMEM41B, TMEM45B, TMEM51, TMEM62, TMEM63A, TMEM79, TMEM86A, TMEM9, TMLHE, TMOD3, TNFAIP8, TNIP1, TNNI3, TNRC6A, TOB1, TOM1, TOMM22, TOMM5, TOX4, TP53, TP53BP1, TP53BP2, TP53RK, TPD52, TPST1, TPX2, TRAF6, TRAF7, TRAIP, TRAPPC4, TRAPPC6A, TRAPPC9, TRIM2, TRIM28, TRIM39-RPP21, TRIOBP, TRIP12, TRIP13, TRIT1, TRMT112, TRMT13, TRMT1L, TROAP, TRPM6, TRPV5, TSC22D1, TSN, TSPAN15, TSPAN31, TSPYL2, TSR2, TSTD1, TTC1, TTC14, TTC21B, TTC32, TTC4, TTF1, TTF2, TTLL4, TTYH2, TUBA1A, TUBA8, TUBB, TUBB3, TUBGCP2, TUBGCP3, TUT7, TWSG1, TXN, TXNDC16, TXNDC17, TXNDC9, TXNRD1, TYRP1, U2AF1, U2SURP, UBA5, UBAC2, UBAP1, UBAP2L, UBASH3B, UBC, UBE2A, UBE2B, UBE2C, UBE2E3, UBE2J2, UBE2K, UBE2O, UBE2W, UBE4A, UBN2, UBOX5, UBR1, UBXN2A, UBXN4, UCHL5, UCK2, UGCG, UGDH, UHRF1, UMPS, UNG, UQCC4, UQCR11, UQCRC1, UROD, USP10, USP21, USP30, USP4, USP53, USP7, USPL1, UTP11, UTP18, UTP20, UTP25, UTP3, UTP4, UTP6, VAMP8, VAT1, VBP1, VCL, VDAC1, VDAC2, VEZF1, VGLL1, VMA12, VMP1, VPS25, VPS26A, VPS26C, VPS33B, VPS35, VPS35L, VPS36, VPS39, VPS41, VPS4A, VPS52, VRK1, VRK3, VTA1, WAPL, WARS1, WBP1, WDHD1, WDR1, WDR12, WDR26, WDR36, WDR48, WDR53, WDR74, WDR75, WDR76, WIPF1, WIPI2, WNK4, WRAP53, WRN, WWTR1, XBP1, XKR8, XPNPEP1, XPO4, XPOT, XTBD1, XYLB, YAE1, YBX1, YPEL2, YPEL5, ZAP70, ZBTB1, ZBTB10, ZBTB17, ZBTB44, ZBTB48, ZC3H15, ZC3H18, ZC3H8, ZC3HC1, ZCCHC3, ZCCHC4, ZDHHC12, ZDHHC16, ZDHHC20, ZFAND2B, ZFR, ZFYVE19, ZFYVE21, ZMAT5, ZMYM1, ZMYND19, ZNF114, ZNF146, ZNF180, ZNF207, ZNF215, ZNF280D, ZNF292, ZNF30, ZNF350, ZNF354B, ZNF394, ZNF408, ZNF410, ZNF473, ZNF496, ZNF507, ZNF518B, ZNF526, ZNF565, ZNF568, ZNF605, ZNF608, ZNF609, ZNF613, ZNF622, ZNF845, ZNHIT6, ZNRD2, ZNRF1, ZSCAN2, ZSCAN4

Column: 12864_2016_2393_MOESM3_ESM.xlsx-All_in_vivo_vs_serum-free-Gene_symbol
Genes (477): AAR2, AATF, ABCB1, ABCB6, ABLIM1, ACAT2, ACBD5, ACOT7, ADI1, AGPS, AHNAK, AKAP11, AKAP9, AKR1B1, ALAS1, ALDH6A1, ANKRD49, AP1G2, AP1S1, AP3B1, AQP11, ARHGAP15, ARL5A, ASAH1, ASRGL1, ASS1, ASZ1, ATF4, ATOSB, ATP2B1, ATP5ME, ATP6V0C, ATP6V1C2, ATP9B, AVIL, BANF1, BCKDHA, BCO2, BCOR, BOLA3, BRD2, BSCL2, BTG4, BTK, BUD23, C1orf74, C3, C7orf25, CALCOCO1, CALCOCO2, CAPN1, CARNS1, CASP3, CCDC152, CCDC167, CCDC186, CCDC91, CCND2, CCND3, CCNG1, CCNL1, CD38, CDC42EP4, CDK2AP2, CFL2, CHIC2, CIAO2B, CILK1, CIP2A, CIZ1, CKB, CKS1B, CLK4, CNTNAP1, COG3, COL12A1, COMMD5, CORO2A, CPNE3, CPSF3, CREBRF, CRYL1, CTH, CXXC5, CYB5B, CYP17A1, DCLRE1A, DCTPP1, DDIT4, DDT, DDX4, DDX5, DEGS2, DENND1C, DERL2, DHCR24, DHRS11, DHRS12, DNAH11, DNAH8, DNAJB11, DNMT1, DNMT3A, DPM3, DPYSL3, DUS1L, DYNLT2B, EAF2, EBAG9, EEF1E1, EGR1, EIF1AX, EIF2S2, EIF4A2, EIF5A, EIF5B, EIF6, ELF2, ELOB, ELOC, ELOVL1, EPS15L1, ERGIC3, ERI3, ESCO1, ETFA, ETHE1, EXO5, F11R, F2RL1, FABP3, FABP5, FADS1, FAM151A, FAM204A, FAM53C, FASN, FBXO3, FBXO33, FCHSD2, FDFT1, FDPS, FKBP15, FMR1NB, FOS, GABPA, GADD45G, GALNT11, GALNT7, GARNL3, GCH1, GDPD2, GFPT2, GGCT, GGT5, GJB3, GLRX2, GMPPB, GNPNAT1, GPI, GPX2, GSTP1, GTF2F2, GTSF1, H1-0, H2AC14, HAUS1, HBP1, HEATR5B, HINT1, HIP1, HMGCR, HMGCS1, HNRNPA1, HNRNPDL, HPRT1, HSP90B1, HSPA1A, HSPA5, HSPB1, HSPBP1, ICE2, IDH3G, IDI1, IL18, IMPDH2, IRF1, ISCA2, ITGA5, ITGAE, JDP2, KCTD11, KDM2B, KDM3A, KIF15, KIF24, KIT, KLF10, KLHL24, KLK5, KLK6, KLK7, KPNB1, KRTCAP3, LAMA1, LAMB1, LCK, LENG1, LGALS4, LGMN, LIN7C, LPCAT3, LRATD2, LRPAP1, LSM12, LSR, LYRM7, MAEL, MAF1, MANF, MAP1LC3B, MAPRE2, MAT2B, MCCC1, MCFD2, MDM2, MEA1, MERTK, MGAT2, MGST1, MIA3, MINDY1, MIS12, MOV10, MPZ, MRGPRX2, MRPL11, MSMO1, MSX2, MT-ATP8, MTHFD1L, MTHFD2, MTMR14, MTR, MTSS1, MVD, MYL6B, MYOM1, NANOG, NCLN, NDRG3, NDUFA11, NDUFAF2, NDUFV1, NET1, NFIL3, NGRN, NID2, NME1, NPM1, NSDHL, NUCB1, NUDT16, NUDT21, NUDT4, NUPR1, OOEP, ORAI1, ORC5, OSBPL1A, OSBPL3, OSER1, OSGEPL1, PARK7, PARP1, PAWR, PCK2, PCP4L1, PCTP, PDGFA, PDGFRA, PDIA4, PDIA6, PEX11B, PFDN1, PGAP6, PGM1, PGRMC1, PHAF1, PHGDH, PIGB, PIWIL2, PLCD1, PLPP1, PMM1, PNRC1, POLR2F, POLR2G, POLR3E, PON2, PPA1, PPP1R15A, PPP1R35, PPP6C, PRDX1, PRICKLE1, PRKAB1, PRKCQ, PRPF39, PRPSAP1, PSAP, PSAT1, PSMB6, PSME4, PSPH, PTGES, PTGS2, PTRHD1, PUS7, PWWP2A, PYCR1, RAB7B, RABGEF1, RAD54L, RALA, RANGRF, RAP2C, RASSF2, RB1CC1, RBM44, RBM46, RDH11, RDH12, REXO2, RIDA, RIN2, RMI2, RNASE1, RNASEH2C, RNF135, RNF17, RNF181, RNF4, RNF44, RNH1, RPE, RPL28, RPP38, RPS20, RPS21, RPS4Y1, RTN4, S100A10, S100A11, S100A2, S100A5, SAR1A, SAR1B, SCAF11, SCAMP2, SCFD2, SCOC, SDHB, SEC61A1, SEC61B, SEL1L3, SERTAD1, SESN1, SGK1, SGMS1, SH3BP4, SH3YL1, SHMT2, SIDT2, SLC1A1, SLC1A5, SLC20A1, SLC25A13, SLC25A35, SLC28A2, SLC2A1, SLC30A2, SLC37A3, SLC38A2, SLC39A10, SLC5A11, SMIM1, SMIM13, SMPDL3A, SNAI1, SNRPA1, SNRPC, SNRPF, SNRPG, SNU13, SNX3, SNX7, SNX9, SOD1, SP3, SPCS3, SPIC, SPPL2A, SPSB3, SPSB4, SQLE, SRI, SRP14, SRP72, SRRT, SRSF5, STARD7, STAT3, STK26, STN1, STX12, SUCO, SUSD2, SYNGR1, TAF13, TALDO1, TCEAL8, TDRKH, TEX12, TFDP1, TFDP2, TFRC, TGIF1, THAP4, TIMM10B, TKTL1, TLN2, TM4SF1, TMEM126A, TMEM14A, TMEM243, TMEM35B, TMEM45B, TMEM62, TMEM97, TOP3A, TRDMT1, TRMT112, TSPAN6, TTC32, TTF2, TUBA3E, TUBB3, UBB, UBE2N, UCHL3, UHRF1, UNG, USP14, USP48, USP53, VAT1, VCL, VPS18, VPS35, VPS39, VRK3, WDR36, WDR41, WLS, ZBTB1, ZBTB44, ZC3HC1, ZMYM1, ZNF227, ZNF350, ZNF394, ZNF613, ZNF614, ZNF674, ZNF75D, ZNRD2

Column: 12864_2016_2393_MOESM3_ESM.xlsx-Female_in_vivo_vs_serum-Gene_symbol
Genes (375): A2M, ABCB1, ABLIM1, ACAD9, ACADS, ACY1, AFAP1L2, AFG2A, AHCYL2, AKAP11, AKAP6, AKR1B1, ALAS2, ALDH4A1, AMIGO2, ANAPC11, ANXA1, ANXA11, ANXA7, APOM, ARF5, ARGFX, ARHGEF3, ARL4D, ARL5A, ARMH4, ARRDC2, ARSA, ASZ1, ATF7IP, ATF7IP2, ATP11C, ATP1B3, ATP5IF1, B3GNT2, BAG2, BBS12, BCKDHA, BEX3, BFAR, BNIP3, BPNT2, BSPRY, BTG3, BTK, BUD23, C1QBP, CA8, CAMK2G, CAPG, CBR3, CCDC68, CCDC82, CCN2, CCND2, CD151, CD40, CD46, CDC42EP4, CEP85, CHMP2A, CLNS1A, CNTNAP1, COPRS, CRIP1, CRTAP, CRYBG2, CRYL1, CT47B1, CT55, CTNNBL1, CTSZ, CUL4B, CYP2S1, CYSTM1, DCHS2, DCUN1D5, DDIAS, DDIT4, DEPDC1, DLX4, DNAJB11, DNAL1, DNMT3A, DNMT3B, DPEP1, DSTN, DYNLT3, EAF2, EFHC1, EIF2B2, ELMO3, EML2, ENDOD1, ENPP4, EPCAM, EPHX1, ETFA, ETFRF1, FAM111B, FAM162A, FAM89A, FASTKD2, FBLN2, FBXL3, FBXO5, FETUB, FILIP1, FLRT3, FLT1, FSD1, FYB1, GALNT7, GARNL3, GATA2, GCA, GCHFR, GJA1, GJB3, GLDC, GM2A, GPAA1, GPS2, GPX2, GSTM3, GTPBP8, GTSF1, H1-0, H2BC11, HADHA, HAUS6, HENMT1, HHIP, HK1, HKDC1, HLCS, HSD17B8, ID2, IFI35, IFITM3, IFT22, IL13RA1, IL2RG, ITPRID2, JUP, KBTBD6, KCTD8, KIT, KLK5, KLK6, KRT18, KRT19, KRT8, LAMA5, LENG1, LGALS1, LRP2, LRPAP1, LRRC8E, LYN, LYSMD1, MAGEB16, MAPRE2, MARVELD2, MAST2, MBIP, MEST, METTL13, METTL14, MFSD2A, MIA3, MLLT11, MOGAT1, MORC2, MOSPD1, MPC1, MRGPRX2, MRPL57, MSL3, MT-CO1, MT-CO2, MUC20, MYBPC2, MYC, MYL6B, MYO10, MYO18A, MYO6, MYOF, NBAS, NCLN, NDFIP1, NHERF1, NREP, OCRL, OR51E1, ORMDL2, PAF1, PATJ, PCCB, PDE8B, PDGFRA, PDIA4, PDLIM1, PDZK1, PERP, PGAP6, PHETA2, PHF5A, PHKA2, PKIA, PKMYT1, PLD3, PLEKHA4, PLEKHG4, PLIN2, PLK2, PLS1, PLS3, PMP22, POFUT3, POLR3K, PPEF1, PPP1CC, PRDX2, PRDX6, PRKD3, PRPS1, PRRG4, PRSS8, PRUNE2, PSME4, PTGIS, PTGS2, PTPN4, PTPRK, PTTG1IP, QPCT, RAB15, RAB25, RABAC1, RAD1, RALB, RARB, RARS1, RASGEF1C, RBM25, RBM28, RBM44, RCN2, RHBDD3, RNF128, RNH1, RPP38, RRP1B, RRP8, RTN2, S100A2, S100A5, SCAPER, SCEL, SCGN, SCIN, SCNM1, SCP2, SDS, SEL1L3, SELL, SENP1, SERGEF, SERPINA5, SERPINB5, SFN, SGK1, SH3BGRL, SH3GL1, SH3YL1, SHMT2, SIGIRR, SIRAL1, SLC1A5, SLC24A3, SLC25A31, SLC25A35, SLC28A2, SLC28A3, SLC35A3, SLC35G1, SLC38A2, SLC38A7, SLC39A6, SLC5A11, SLC66A1, SLC66A3, SLC6A20, SLC7A7, SMPDL3A, SNX9, SOD1, SPDYC, SPINT1, SPINT2, SPOPL, SPP1, SRPX, SSB, ST14, STAC3, STAT5B, STIM1, STK26, STS, SUCLG2, SUSD2, SYCP3, SYNE1, TAGLN2, TCEAL8, TCEAL9, TDG, TDP2, TEX11, TEX12, TGFBI, TIPARP, TJP3, TKTL1, TKTL2, TLE3, TLN2, TM4SF1, TMEM106C, TMEM108, TMEM125, TMEM237, TMEM37, TMEM62, TMEM63A, TMEM79, TMEM86A, TNFRSF8, TNNI3, TOM1L1, TOR3A, TP53, TP53BP2, TRAF6, TRIM43, TRIP12, TRPM8, TSPAN12, TSPYL2, TTC13, TTC39B, TUBGCP2, TUT7, UBR1, UCP2, UNG, UTP20, VGLL1, VOPP1, WDR36, WIPF1, WNK4, YDJC, YIF1B, YPEL2, ZBED8, ZEB1, ZNF354B, ZNF609, ZNF622, ZNRD2, ZSCAN4
